Paper: PMC8590392
Gene lists read by software from the paper's tables and supplementary files (Rummagene). Names were converted to human gene symbols, whatever the organism studied; row order is not kept.

Column: peerj-09-12294-s007.xlsx-gih_1kgp-Unnamed_3
Caption: three SNPs in GIH and ITU are exclusively significant with one or more super-populations (**File S7**)  Complete list of SNPs belonging to Very Important Pharmacogenes (VIP) that show significantly low allele frequency variation in GIH and ITU, when compared with other super-populations of 1000 genome project and gnomAD  Click here for additional data file
Genes (6): TPMT, DRD2, CYP2E1, ABCB1, CYP2C8, SLCO1B1

Column: peerj-09-12294-s007.xlsx-gih_gnomad-Unnamed_3
Genes (7): SLCO1B1, CYP2C8, CYP2E1, CYP2A13, CYP2C9, TPMT, DRD2

Column: peerj-09-12294-s007.xlsx-itu_1kgp-Unnamed_3
Genes (6): CYP2C8, DRD2, VKORC1, CYP2E1, TPMT, ABCB1

Column: peerj-09-12294-s007.xlsx-itu_gnomad-Unnamed_3
Genes (8): CYP2E1, CYP2A13, CYP2C8, ABCB1, CYP2A6, VKORC1, TPMT, DRD2

Column: peerj-09-12294-s006.xlsx-GIH_1KGP-Unnamed_5
Caption: populations/super-populations was carried out to identify shared and unique SNPs (Table 2, Fig. 4, **File S6**)  Complete list of SNPs belonging to Very Important Pharmacogenes (VIP) that show significant high allele frequency variation in GIH and ITU, when compared with other super-populations of 1000 genome project and gnomAD  Click here for additional data file
Genes (14): CYP3A4, ABCG2, NQO1, ABCB1, NR1I2, DRD2, TYMS, VKORC1, COMT, DPYD, CYP2C9, CYP2B6, GSTP1, CYP1A2

Column: peerj-09-12294-s006.xlsx-GIH_gnomAD-Unnamed_5
Genes (9): DRD2, VKORC1, GSTP1, CYP3A4, CYP2A13, TYMS, COMT, SLCO1B1, ABCG2

Column: peerj-09-12294-s006.xlsx-ITU_1KGP-Unnamed_5
Genes (14): EGFR, CYP2B6, CYP2C9, TYMS, F5, NUDT15, NR1I2, DPYD, ABCG2, ABCB1, CYP1A2, VKORC1, CYP3A4, COMT

Column: peerj-09-12294-s006.xlsx-ITU_gnomAD-Unnamed_5
Genes (5): NUDT15, VDR, TYMS, VKORC1, CYP3A4
